Paper: PMC3403900
Source: Rummagene, which extracts columns of genes from supplementary tables. Genes are given as human symbols even where the study used another organism, and not in the table's order.

Column: 1752-0509-6-32-S2.txt--BHLHB3
Caption: the number of nodes. The detailed enrichment results can be found in Additional File **2**  Additional file 2The core gene regulatory network in adjacency list format  Click here for file
Genes (22): TWIST1 HNF4A RUNX3 ARID5B PBX1 PRDM1 FOXL1 POU2AF1 EOMES FOXA2 FOXF1 RARB FLI1 IRF8 GLI2 SPI1 FOXF2 NR2F2 RUNX2 TAL1 TCF4 ERG

Column: 1752-0509-6-32-S2.txt--hsa-mir-150
Caption: the number of nodes. The detailed enrichment results can be found in Additional File **2**  Additional file 2The core gene regulatory network in adjacency list format  Click here for file
Genes (15): FOXA2 ERG RARB RUNX3 RUNX2 FLI1 TCF4 GLI2 FOXF1 POU2AF1 ARID5B HNF4A HLF SPI1 TWIST1

Column: 1752-0509-6-32-S3.txt--input_node
Caption: number of targets that a regulation would affect. In the core GRN, there were **3**  Additional file 3:Experimentally-supported interactions in the core GRN  Click here for file
Genes (8): EOMES ERG RUNX2 HNF4A SPI1 TWIST1 FOXA2 FLI1

Column: 1752-0509-6-32-S3.txt--output_node
Caption: number of targets that a regulation would affect. In the core GRN, there were **3**  Additional file 3:Experimentally-supported interactions in the core GRN  Click here for file
Genes (11): HNF4A RUNX3 SPI1 FOXF1 HLF ARID5B POU2AF1 FOXA2 FLI1 RUNX2 TCF4

Column: 1752-0509-6-32-S1.txt--hsa-mir-155
Caption: predicted target interactions, experimentally-supported interactions and the co-expression model, the network was constructed with **1**  Additional file 1The gene regulatory network in adjacency list format  Click here for file
Genes (1571): SDHB ITGB2 CDC6 IL18BP EPHA4 PDE4DIP FMNL3 F13B UBE2C PELI2 SELL MARVELD1 ITGAX GNE HLA-DOA FMNL1 CCT6B MOB1B PTPRE KCNJ10 TROAP ELK3 CD48 CFLAR PLPBP APC2 ANXA11 GBP1 NDFIP1 COL8A2 LRRC17 MYL9 CDCA5 MRPL57 SYAP1 PLAT ACOT4 CD4 TM6SF1 BMP2K CD40LG GZMB CORO1A PCSK7 GAL3ST4 CD226 PIK3R4 APOBEC3C TTPA LMNB2 LCP2 SLC1A5 G0S2 VGLL3 KCNK6 UBQLN1 TFDP2 ADAMTSL2 CCL4 EPB41L4B RGS4 ADRA2A C1orf56 MSRB1 LOXL1 CD93 TMSB10 PIWIL4 SLC10A3 ITPR2 PANX1 CES2 IL2RA CCL5 PLEKHO1 C5 TMT1A SCN4A CDC20 AURKAIP1 ASTN2 GJC1 PODN ARHGAP30 ETS1 ATP5PF NBL1 PRSS23 CFHR2 ACADL BCL11A SYT11 CIZ1 HNF4A SPATA3 PCK2 WDR31 PIGS AKNA GFER CTPS1 MFGE8 HIPK1 LIMA1 MMP16 PKM DNMT3B SLIT3 STX3 PCDH18 SERPINA5 SSTR1 TRAF5 LDOC1 PLCL1 POR CD34 EPHA3 RBM38 SIAE MLX ACSM3 PPARGC1A CDC42BPA FRY MXRA5 SPI1 LZTS1 DPEP2 BCAS4 TLR1 PTPN6 STX17 AP1S2 CDCA2 IRAK3 NFAM1 CAT MEF2C ALAD STX6 RASGRP1 CD200R1 CCR5 ARHGAP25 CAMK2B CDC25B NFIA RUSF1 PTPRC ITGBL1 KIF3C HMGCL BTLA VPS13D FSTL3 LY86 UACA MSI1 CD33 TENM1 COL6A3 PIK3CD CLYBL PIK3R2 GFPT2 ST8SIA4 CDC14B GNG11 ESAM FOXM1 ZNF462 CYP4A11 PRND LY9 SLC25A13 SLC7A1 SRD5A2 SLAMF6 AADAT ECI1 FBXO6 NSD2 FECH SYNJ2BP ACOX1 DHTKD1 EPB41L5 GIMAP4 CCDC106 KCNN1 COL12A1 MMP7 SPAG5 ERO1B SORD AASS MPV17 ACTL7B OLFM1 SLC18B1 GJA5 CLPB NCK2 GPX4 MYO5A GUCY1B1 SLC31A1 GINM1 FSTL1 FTCD TLR2 KCTD10 CD300A RASSF2 CCR1 CD44 EMP3 APOC3 DCPH1 KCNN3 ABCA8 EFEMP2 CCDC25 ATG12 CELF2 TSPAN9 EFNB3 FBXL2 HSDL2 PIPOX TBXAS1 RHOG TCAIM COBLL1 FCRL5 FAAH CD1C PTN LAYN MRPL41 CXCR4 SKIC8 PBK FGL2 ARHGAP42 ITM2A PNOC PRAP1 EVI2A HAPLN3 VWF CYBA TOPBP1 SUMO1 PRKCQ VPS33A LSP1 SDHC DNAH11 CLSTN1 ALDH9A1 WFIKKN1 CYP4F11 RIDA HIBADH RCC2 IL2RB PLAU SORL1 LRRC8C C1orf162 ETV5 MXRA8 COTL1 ITPR3 PRDX6 WDFY3 SFXN3 EMB PHF19 CAMK2N1 EPHA10 TBC1D17 TRIAP1 DZIP1L SLFN11 NDUFB10 JUNB ACO1 RIOK3 DOK2 GZMK ETFA ZBED2 SLC27A2 PAM ADM2 TSPYL5 NID2 LAMB1 CCL16 FOXL1 GBP5 PDE5A CD1B PON1 GSTK1 CYP2C8 GIMAP7 GMIP METRNL LRPPRC PTAFR CCL18 GFI1 ADI1 G6PD MIPEP OLIG2 ARID3A TPM2 FAHD1 ACADS DYRK3 F5 CENPI CD2 KLRB1 CENPF MAOA TRUB2 SCD5 ADAMTS2 FRZB GBE1 LCK DOK3 COL8A1 CPEB3 NEK2 VIM CD52 MKLN1 OMD MRPL4 THRB THEMIS2 CORO2B SLC35A5 DLGAP4 CST7 CCN5 ST8SIA1 HACD4 PLN TBC1D8B BSDC1 RNF128 CFHR3 LARP4 MNDA POLR2E IGF1 BCKDHB HSD17B4 DOK1 TSPAN2 CCNE1 PRLHR CRMP1 CACNA1C PCYT2 BRWD1 RPS5 PXMP2 ITGAM FYB1 LUC7L2 CSF2RA PEX11G MMAA PITPNM2 DONSON LILRB2 FUT8 MRPL34 IL27RA MOCS1 COL3A1 IL24 LRRC1 SEMA4D BGN WDR44 POLDIP3 TMEM156 DEPDC7 ATP2B1 MRTFA MRPL12 COX15 EMCN NFATC2IP SLC9A1 NUDT16 GDAP1L1 TPM4 EMC4 ARHGAP6 ANOS1 CD248 LIMS3 CTSC CLEC4E RPS19 GAS7 MCM7 ETNPPL NFASC CDH13 SCUBE3 CENPM AQP9 ZNF511 BTK RUNX3 CKAP2L IRS1 LDLRAP1 SS18L1 EDEM1 KCNA3 GPSM3 ACAT1 DHRS1 PCED1B JCHAIN MRPL19 NFIC ZNFX1 SGO1 LAPTM5 GBP7 AKR7A3 NGFR FGFRL1 CLEC4F ATCAY HAO2 METRN LUM TANC2 KLF15 NNT GBP4 DEF6 TFEC FMO2 VSIR CRISPLD2 CRLS1 MAPDA DOCK11 ACACB EXO1 INMT LRRC37B MAP4 SYTL2 RALY AEBP1 DACT1 CDH3 HLA-DPB1 CLPX IRAG2 DUSP4 IRAG1 DUSP2 SLC35F2 HDAC8 PGRMC1 CENPK RASL11B EMX1 HAGH TUT7 MYO1F GYS2 ACKR1 CALM2 JHY CREBL2 CHAF1B MRPL37 CYP11B1 MAP1B BIN2 LDB1 SLC28A1 TCEA3 CLDN14 PYGO2 C1orf54 CCDC80 CDC42EP3 FOXF1 TTLL4 GNGT2 XRCC3 HCST GAS1 SLC7A7 L2HGDH MAPRE1 NFIX NKIRAS1 VCL PGM1 PEBP1 GEM SLC25A34 GJE1 MAP3K14 TYW1 RDH16 REPS2 CCPG1 ACTA2 CPT1C PNMA1 COLEC11 LMCD1 ZNF532 GHITM FBLIM1 PLP2 CPS1 MAP1A XXYLT1 GBGT1 TAX1BP3 PPCS ZNF576 RAD54L SINHCAF UBE3A ANK3 FOS ACMSD TAGAP COL5A2 SMARCA2 RETSAT SIRT5 CDH5 GATA3 LFNG MAP4K1 PPP2R1A ABCD3 MMAB BHMT2 ACP6 SLC2A6 SPARC LMO2 RANBP3 TRIM22 ATP11C CPNE5 C1QTNF5 PRPS1 SMARCA4 HSD11B1 ORMDL1 GALNT7 DCUN1D3 ZFP1 FBLN1 HIRIP3 CTSW ESR1 ELF3 SPATS2 FANK1 IL17RD GLI2 BBOX1 CHST3 NIT1 GLYATL1 PODXL CLEC4A GIMAP6 MFAP3L RAB43 PLCD3 CLEC10A ABHD10 SLC1A1 FAP ARSD SLC22A7 PDGFD PTHLH ACADSB RUNX1T1 F3 HAAO RAMP2 KPNA1 RFC4 PAFAH1B3 CCR7 DMGDH SLC71A2 MRPS34 BAAT TRERF1 TLR7 SUSD2 HPSE2 PLA2G4A CEP135 IL16 LAX1 LIMD2 PLPP3 CCDC102B COL5A1 ADH1B CYP2J2 COMP ABTB2 FAS FXYD5 TCEAL7 BNC2 RPS26 CYP3A5 WDR81 CILP2 CILP SRPX COL15A1 S100A6 NUBPL ITK GSG1L TSFM OLFML3 SEC14L1 BCL11B PDK2 GHR GCLC HLA-DPA1 SLC35D1 SORT1 SKA1 IFT70A CAVIN1 IL6R FCRL3 UBAP2 LXN ITCH MRPL14 UGT2B15 SLC29A2 MSRA GAB3 FZD7 PKN1 ELF1 CD3G F8 PSMA2 SERPINC1 CDC25A ASRGL1 RGN ABCB11 CNOT6 LDAF1 IL18RAP SALL1 CLEC9A ALG1 JAM3 AGTRAP VEGFB SYK ABAT MMUT CTLA4 MELK EPM2A IL10RA CYP2A7 ITGA4 CCDC3 SPG21 COQ9 SP140 GNA15 RMND5A CTTNBP2NL HTRA3 SLAMF8 SERPINF2 HEPH MMP28 ZNF80 MASP2 IREB2 POLA2 API5 LHFPL6 NES CDCA8 VASH1 PCYOX1 POMGNT1 FMO4 CRAT DNMT1 CD53 SIRAL2 ADH6 AP3M2 ST3GAL6 CYB5A CAPG BRCA1 ST7 PCTP VAV1 PCNX2 FOXK2 IDH3A ECHDC2 ECI2 MAGEA12 MBTPS2 OSCAR SLC4A7 CHD3 CRADD PCBP4 HLF MCFD2 CLIC2 MYADM CRTAM MRPS15 FMOD SLITRK4 CCN4 ALG5 IGF2BP2 SELENOP TMEM53 HSD17B6 GRHPR STMN2 TMEM132A TNFRSF21 STK10 ARID5B HCLS1 PRMT2 PDE4D PARP16 POLDIP2 WNK3 GPR171 MRPL28 ARHGDIB LRRC4C IL13RA1 ACSL5 SIRPG P2RX5 MCM10 OSBP CD68 ARHGAP1 B3GALT2 LRRC32 GADD45G KY RUNX2 UBASH3A E2F7 PINK1 NFS1 ADGRF5 KLHL8 SLC24A3 RAB33A CD84 GPC2 ALDH7A1 DHRS3 ADAMDEC1 DBF4B AQP7 UTS2 PHLDB1 SAMD9L MAP3K5 RCN3 COL16A1 CYP8B1 APOBEC3D ERG WAS CNGA3 SIGLEC10 CLEC14A SRD5A1 PTPN7 PIK3R5 TRIM59 FOLH1 TASL C8A PARN PCNA ARHGEF18 SLC35B4 MOB3A PAH GDA HEYL PLCL2 CTBS SDC1 MARCKS LRRK1 LGALS2 SAMD3 MYLK2 NCF1 LDHD GMFG GDF5 ARMCX2 POU2AF1 PLA2G12A SLCO2A1 MYOCD LAMC3 TRAF3IP3 ADH4 AMPH KCNA7 GJA4 PAX5 NR1I2 NUDT8 CBFA2T2 JAK3 KMT2A IL18 CDCA7L DNAJC5B NCF4 KCTD12 PROZ CYP2A6 COX14 POLQ MPDZ WNT10A MN1 DPYSL3 RNF24 EGFR TRMT10A SMARCD3 ID3 PDGFRA SSPN ABCC10 SLC9A9 S100A11 ECM1 KLF12 ADCY7 SEMA4A AK2 SLA TIMP1 AIM2 MCM4 GET3 CD38 DTL COL4A4 CD300LB MTMR10 MACROH2A2 BANK1 HERC3 BHMT SLC6A12 S100A4 RCC1L ABCB4 CRIP1 DCXR PSD3 ARHGAP22 RSPO3 MIMS1 PPM1A GIT1 ADH1A PDK4 SCP2 CSF3R SFXN5 OTOP2 VXN CHAD GLIPR1 PHETA1 HK2 NELL2 LHFPL2 ELF4 LIPG SLC41A2 GCAT CYTIP C1QTNF1 TUBB6 KIRREL1 WDR76 MTHFD1 PMP22 ZHX3 C1S SEMA3C RARB HLA-DOB CHEK1 EMILIN1 TIMM8A SH3BP1 DIRAS3 FH SURF1 BAD LCP1 ZNF365 FBLN2 FLRT2 PIP5K1C MRPS11 IL15 SLC30A1 USH2A BICD1 STK17B PGCKA1 YIPF6 PPP1R9A H1-3 ARHGEF6 MRM3 FGR GOLM2 CNNM3 DENND1C PDZRN3 HMGA2 TAP1 NUDT6 FCMR HJV PPP1R14A ZNHIT1 EPB41L2 INPP5D MAT1A NDUFA5 COL6A1 SAR1B RAB31 SLC35A3 AACS NDUFV3 CD8A LPXN SEC14L3 MCM8 GIMAP1 MS4A6A CEP55 RPP14 OTULINL NRIP2 FKBP10 GTSE1 GIMAP8 FCHSD2 TMEM119 PDE4B C16orf54 LIN7C GNG2 RBMS3 GH1 CYBRD1 OLFML2A ZAP70 TJAP1 CTSK ZBTB22 ARHGAP15 CD180 NUBP2 ZC3HAV1L HDAC9 TIPE2 AOAH SH2D1A HELLS NDUFA11 CD36 C9orf78 ALOX5AP ANXA1 ECT2 PPARA IFI16 COX18 DDN MECR FXN NKX6-3 NRROS PPT1 HGD DPYS PPP1R16B ASPHD2 MARCKSL1 SYTL4 GPSM2 GIT2 ID4 PDGFRB COX7A2 PSMF1 DIPK2B PDZRN4 F2 SENP8 PTP4A3 FXYD6 PON3 TCF4 HKDC1 CNIH1 UCP2 TYROBP MFAP2 HSPG2 QNG1 MAPRE3 PEX19 RREB1 CLEC2D PECAM1 HTRA2 SELP DNAJA3 EZH2 DUSP26 SLC16A1 PALM2AKAP2 ZNF521 FBXO31 SULF1 ALDH5A1 PRRX1 GOLGA1 CBL SMOC1 PRDM12 PAQR4 LRP6 ASPA MYBL2 SLC39A8 SOX4 BUB1B BICC1 VGLL4 TRAIP BCAS2 CYP4F2 PDLIM7 GALT ARL4C GSTP1 CDCA4 EPB41L3 ABI3 SUCLG2 GJA1 MEGF6 BIRC5 CSF1R ADAM33 CRYL1 KHK CTH PDE10A PCDH17 SLC8A1 NEXN CYB5D2 CLSTN2 SH2D2A ENTPD5 PXDN TGFB1 CSF2RB MAP9 ISLR NDUFAF1 NCKAP1L ANXA10 PSTPIP1 MCM2 E2F8 PDPN KAT2B FRAS1 VEGFC NOTCH3 HSPB6 SH2D4A RCL1 RAD51D RHOH HLCS ETNK2 CDK4 CTHRC1 ARHGEF2 SLC1A3 MGP PARVG ST6GAL2 LOXL4 FOXC2 EFNB2 CASP2 ALDH1L2 CD72 IQGAP1 ALDOA CHRNB3 CD86 PAFAH2 CLIC1 NAV1 LBH ARHGAP11A ARHGAP18 SOD1 GRK5 SLC10A1 SIGLEC8 PANK1 ACAA1 CD6 SSX2IP KIF18A APTX XPR1 MME CFL2 GNPDA1 TMEM245 JAML PDLIM3 SLC6A6 PNPO COL1A2 HVCN1 GSTM4 P4HA3 KLC2 SH3BGRL PLXND1 SDC3 FOXA2 MFAP4 RASA3 ATG4A GYPC CHERP ITPKA CYP4F3 APOBEC3G ACOT12 C1QB ARPC4 MPZL1 BASP1 FCGR1A SH3BGRL2 AHCYL1 GRIA1 ENPP1 TANGO2 ABCA6 ELN ADHFE1 CPT2 SGSH PI4K2B TFR2 CFL1 PRF1 MAPK13 ZBP1 GPBAR1 CD3D DBT CPSF6 BCL6B PLEK ANLN SLC16A10 RAC2 MAL PNPLA4 CD5 RAPGEF5 RPH3A CKAP5 ROBO4 MKI67 MIMS2 ITGAV CHST11 SLC25A36 OLFML2B COA6 RBP5 ADIPOR2 AMFR TCF19 HSPB9 LIMD1 ADORA2A KIF4A DUSP7 CIAO2A MRPS26 TEDC2 RGS5 SRPX2 RAB40B ECM2 EPHX2 SENP2 LDHB NDUFAB1 THY1 DNAJC12 PTPN22 PTPN13 MICAL1 TIE1 PRKCH HYAL1 CYP1A1 PRC1 CCL19 NAT2 ANTXR1 DHRS4 LILRB3 TCP10L ADAMTS12 TREM2 DPT CTSS EFNA5 RBBP9 SLC1A2 PLVAP TWIST1 ABCG2 TBC1D22B CMTM3 EXPH5 ABHD6 MLYCD TLCD4 CCND2 KLC4 HMCN1 RGS10 SPIB ITGA9 PACS1 ACSL1 COG7 ENDOG HRH1 KLRG1 MALSU1 HTRA4 MCM3 HECTD1 ICOS PIK3CG FUT4 PCDH7 C1QA GNB4 FNDC5 RASL12 TUBG1 STK32B SELENON CACNG8 MS4A4A CCN2 PLA2G5 MCUB NME8 COL14A1 FCRL2 MYH9 TRIM2 CD22 HGF PLTP MYRIP SLC26A1 XDH FGD2 PSMA5 RAB34 FLI1 YEATS2 SLC39A14 LRRC25 PDE11A FAM78A BUB1 SEC14L2 PGM5 TRAT1 HEG1 ALDH6A1 TOLLIP DLD COL11A1 VRK3 PKLR GZMA PTGER4 C11orf71 CYYR1 SLC25A20 HACL1 RCBTB2 ERN2 KLF9 IRF6 ZBTB4 TMEM254 ADRB2 NCBP1 COQ7 CRIPT SLC16A2 DYNC1H1 SLC35E4 CNN1 NFE2L1 F2R KLHL6 CD80 ITPKB TMLHE SREBF2 RTN1 MRPL16 ASF1B ACOX2 SUOX TEP1 HACD3 EGR2 NEIL1 ABHD2 NLGN3 ARL2 TYRO3 CAMK4 NRM ZNF213 MATN1 PEA15 MBOAT2 SLA2 THBS2 SLC2A3 JARID2 PLG ANKS4B RORC LTBP2 IGSF8 TMED5 EDIL3 HMGA1 CD3E PPM1H KCND2 PRELP ASPN KLF8 ARHGEF17 PLXDC1 SFXN1 GSK3B DCANP1 EME1 SARDH ACYP2 PLK1 METTL9 ACAD11 EMP1 TMEM51 RGS1 PRKAG2 PMPCB PRDM1 SH3BGRL3 DBN1 OXNAD1 MAP3K13 FCGR2A CARD11 GPR4 SFRP1 TYMS EMC7 PTPRCAP LMO7 AR FCER1G ECHDC3 PTGS2 IGFBP5 RNASEH2A SLC27A5 CD300LF F11 TAGLN2 MARK2 SFXN2 BLVRB COMMD5 GAL3ST2 MMP14 RCSD1 KIF5C TNFSF8 ENG HINT1 PTGDS ITIH1 JAG1 CIITA HPR SIRT3 FBL CPZ DDX28 UGT2B7 SCG2 CTBP2 RGS18 TOR1A CUX2 SLCO2B1 RNASE1 GLT8D2 E2F2 RAD51 ACBD4 HPD PCCB ARHGAP9 FEN1 SLC6A7 SIT1 SLAMF1 B2M TSHZ3 CLPP COL4A2 INSIG1 GOSR1 CPXM2 PPP1R12A SCML1 CCDC28A PAPLN NFATC2 TOMM70 MACO1 TMEM71 DNAJC19 CENPA MSN NFATC3 IRF8 TNFAIP8 CD247 AZGP1 EVI2B MTARC2 MCM6 PDE4A KIFC1 CLEC7A BDH1 LIMK1 FGD3 CCL21 ABHD5 PAICS RRN3 TBX21 HRH3 GLYAT NTHL1 C3orf38 GCFC2 PTGFR FCRL1 PTCHD1 LILRA4 GYPE MCOLN2 TOM1L1 CHST1 SLAMF7 P2RY8 AGL MRPL54 CXCR6
